Paper: PMC10588795
Source: Rummagene, which extracts columns of genes from supplementary tables. Genes are given as human symbols even where the study used another organism, and not in the table's order.

Column: jjad064_suppl_supplementary_tables.docx-0-Protein
Caption: by quantitative polymerase chain reaction [qPCR] analysis using primer pairs designed in this study [**Supplementary Table 1**]  Click here for additional data file
Genes (21): ACTA2, ACTG2, BMAL1, CCL20, CLOCK, CRY1, CYP11A1, CYP11B1, GAPDH, HSD3B1, IL10, IL15, IL17A, IL6, NFIL3, NFKBIZ, NR1D1, PER1, PER3, STAT3, TNFSF15

Column: jjad064_suppl_supplementary_tables.docx-1-Protein
Caption: by quantitative polymerase chain reaction [qPCR] analysis using primer pairs designed in this study [**Supplementary Table 1**]  Click here for additional data file
Genes (14): BMAL1, CCL20, CLOCK, CRY1, CYP11A1, CYP11B1, GAPDH, HSD3B1, NFIL3, NR1D1, PER1, RAC1, STAT3, TNFSF15

Column: jjad064_suppl_supplementary_tables.docx-1-Gene
Caption: by quantitative polymerase chain reaction [qPCR] analysis using primer pairs designed in this study [**Supplementary Table 1**]  Click here for additional data file
Genes (18): ACTB, BMAL1, CCL20, CLOCK, CRY1, CYP11A1, CYP11B1, GAPDH, HSD3B1, NFIL3, NR1D1, NR5A2, PER1, RAC1, RORA, STAT3, TNF, TNFSF15
